Paper: PMC4454596
Source: Rummagene, which extracts columns of genes from supplementary tables. Genes are given as human symbols even where the study used another organism, and not in the table's order.

Column: pone.0128814.s006.xlsx-Sheet1-Per_Gene_Counts_of_Significant_DNA_Methylation_Sites
Caption: of genes and the number of significant methylation sites for each are given in **S4 Table**  Genes with significant DNA Methylation sites.Two lists of genes rank-ordered by the number of survival- or survival+ sites per gene.(XLSX)  Click here for additional data file
Genes (933): ABCB1, ACSS1, ACTA1, ACTN3, ACTR2, ADAM11, ADAMTS1, ADAMTS8, ADAMTSL5, ADAP1, ADCY1, ADCY3, ADCY8, ADGRA2, ADGRB1, ADGRB3, ADRA1D, AFF3, AGPAT3, AGRN, AHNAK2, AIFM1, AJAP1, AKAP12, ALG13, ALKAL1, ALOX12B, ALX4, AMER3, ANK1, ANKLE1, ANKRD30BL, ANKRD34B, ANKRD53, ANPEP, APC2, APLNR, AQP6, ARHGAP44, ARHGAP6, ARHGEF17, ARHGEF33, ARHGEF4, ARID5A, ARMCX2, ARPC1B, ARPP21, ARX, ASB13, ASGR1, ASGR2, ASIC2, ASTN2, ATG9A, ATP10A, ATP11C, ATP6AP1, ATP6V1C2, AUTS2, AXL, B3GAT1, B3GNT4, B3GNT6, BAIAP3, BARHL1, BARX1, BCAS2, BCL2, BCL2L11, BCOR, BEND6, BEST1, BICDL2, BMP7, BOLL, BRF1, BUB3, C14orf39, C1QL4, C1QTNF5, C1orf216, C2, C2orf81, C6orf118, CA5B, CACNA1C, CACNA1G, CACNA1H, CACNB4, CADM2, CALCR, CALY, CAPSL, CASK, CASTOR1, CBX4, CBX5, CCBE1, CCDC127, CCDC137, CCDC144A, CCDC175, CCDC184, CCDC40, CCDC61, CCND2, CCNJL, CCT8, CD19, CD34, CD70, CD81, CDC42BPB, CDC42SE2, CDH15, CDH3, CDX2, CDYL, CELF4, CELF5, CFAP52, CFAP74, CFAP90, CHAT, CHD5, CHFR, CHST6, CHST7, CIDEA, CITED1, CKB, CKLF-CMTM1, CLCF1, CLCN6, CLDN11, CLDN15, CLDN3, CLEC18C, CLIP1, CNPY1, CNTNAP1, COL13A1, COL18A1, COL1A2, COL21A1, COL4A5, COL9A2, COMP, CORO2B, COXFA4L2, CPB2, CRACDL, CRACR2A, CREB5, CRH, CRYBA2, CSNK1D, CSTPP1, CTNNA2, CTNND2, CTU2, CUX2, CXCR4, CYB561, CYBRD1, CYP11A1, CYP26B1, CYP27A1, CYP2E1, CYP4F8, DAAM2, DACH1, DBF4B, DBP, DBX1, DDX1, DENND5A, DEPDC7, DES, DFFB, DHH, DHODH, DIABLO, DIAPH2, DIP2C, DLG3, DLGAP3, DLX2, DMRT2, DMRT3, DMRTA2, DOCK10, DOK5, DOK6, DPEP3, DPF1, DPP10, DPP3, DPYSL5, DRD2, DRD4, DUOXA1, DUSP26, DYSF, EBF2, EBP, ECT2L, EFHD1, EFNB3, EFS, EGFL7, EGR2, ELMOD1, ELOVL4, EMD, EMID1, EMILIN2, EMX2, EN1, ENG, ENO3, ENOX1, ENPP7, EOMES, EPB41L3, EPHA10, EPHA6, EPHB1, ERLIN2, ESAM, EVC, EVC2, EVX2, EYA4, F2R, F8A2, FADS2, FAM110A, FAM110D, FAM120B, FAM153A, FAM163B, FAM199X, FAM43A, FANK1, FBLIM1, FBLN1, FEV, FGF19, FKBP4, FLI1, FLNA, FMN1, FMN2, FMR1, FN1, FNDC10, FNDC3B, FNDC5, FOXA2, FOXB2, FOXD1, FOXF1, FOXG1, FOXI3, FOXL2, FOXL2NB, FRMD4A, FSIP2, FST, FTH1, FZD2, FZD7, FZD9, GABRA2, GABRB2, GABRB3, GAD1, GALNT16, GALR1, GALR3, GAS6, GATA2, GATA5, GBX2, GCK, GDAP1L1, GDF7, GFI1, GFRA3, GFY, GIPC1, GLT1D1, GNAS, GNAT1, GNG11, GP5, GPC4, GPC6, GPM6B, GPR148, GPR158, GPR62, GPRASP1, GPRIN1, GREB1L, GREM1, GRID1, GRID2IP, GRIK1, GRIK4, GRIN1, GRIN2D, GRIN3B, GRM3, GRM5, GRP, GSC, GSG1L, GSPT2, GSX2, GUCY1B1, GYPC, H1-3, H2AC14, H2BC13, H2BC9, H3C8, HACD4, HAND1, HAPLN3, HAPLN4, HAS2, HAUS7, HBZ, HCK, HECTD1, HES6, HES7, HEY2, HHEX, HHIPL1, HIC1, HMCN2, HMX3, HOPX, HOXA7, HOXB3, HOXB7, HOXB8, HOXC10, HOXC13, HOXC8, HOXC9, HOXD3, HPCAL4, HSF4, HSPA1A, HSPA2, HTR1E, HTR4, HTR6, ICAM1, ICAM5, IFNL2, IGDCC3, IGF2, IGSF9B, IL17RA, IL17REL, IL1RAPL2, IL4I1, INF2, INHBB, INKA2, INTS6L, INTU, IQSEC1, IQSEC3, IRAK1, IRX1, IRX3, IRX4, IRX6, ISL1, ISLR, ITGA2B, ITPKB, ITPRIPL1, JADE2, JAK3, KAZN, KCNC3, KCNG1, KCNH6, KCNK13, KCNMA1, KCNN2, KCNQ1, KCNQ4, KCNQ5, KCNS3, KCP, KCTD16, KIAA1614, KIAA1671, KIF1A, KIF4A, KIRREL1, KIRREL2, KIRREL3, KLB, KLF11, KMT5C, L1CAM, LAMA5, LCNL1, LDHB, LDOC1, LEF1, LGALS1, LHX1, LHX2, LHX4, LHX5, LHX6, LHX8, LHX9, LINGO1, LINGO3, LMTK3, LMX1A, LMX1B, LOC728392, LRFN5, LRIT1, LRP1, LRP2, LRRC32, LRRC38, LRRC4C, LRRC71, LRRN4, LTBP4, LTK, LY6H, LYPD1, LYPD3, LYPLAL1, MACROD1, MADCAM1, MAFA, MAGED2, MAGEH1, MAGI1, MAL, MAMDC4, MAML1, MAN1C1, MAN2A2, MAP1B, MAP2K3, MAP6, MAPK12, MARCHF11, MAST1, MATN4, MBOAT7, MCOLN3, MDFI, MEGF10, MEGF6, MEIS2, MESP1, MEST, MEX3B, MFSD2B, MID1IP1, MIXL1, MME, MMP23B, MMP9, MNX1, MOGAT3, MOK, MPP1, MPP2, MROH6, MSL3, MSX1, MSX2, MT1G, MT1H, MTHFSD, MTM1, MTMR1, MTMR8, MVB12B, MYBPC1, MYH11, MYO3A, MYOD1, MYOM2, MYT1, MYT1L, NAT14, NAT16, NAT2, NCCRP1, NDNF, NDRG4, NEFH, NELFB, NES, NEUROD2, NEUROG1, NEUROG2, NFAM1, NFASC, NFATC1, NFATC2IP, NFIC, NGFR, NHS, NKAIN3, NKD1, NKD2, NKX1-2, NKX2-1, NKX2-2, NKX2-5, NKX2-8, NMBR, NODAL, NOG, NOL4, NOL4L, NOP53, NOVA2, NPEPL1, NPPC, NPR1, NR2C2, NR2E1, NR5A2, NRG2, NRXN1, NRXN2, NSDHL, NSMF, NTN1, NTNG1, NUMA1, NUP210, NUTM2F, OCA2, OLFM1, OLIG3, ONECUT1, OPA3, OPCML, OPLAH, OSBPL1A, OSR2, OTX2, OXTR, PAK5, PALM2AKAP2, PANX2, PAPPA, PARVB, PAX1, PAX2, PAX3, PAX5, PAX6, PAX7, PAX8, PAX9, PBXIP1, PCDH1, PCDH10, PCDH12, PCDH17, PCDH9, PCDHB13, PCDHGA1, PCDHGA12, PCSK1N, PCSK4, PCSK6, PDE4A, PDGFRA, PDHA1, PDLIM4, PDZD4, PENK, PER1, PFN3, PGBD5, PGM5, PGRMC1, PHACTR1, PHF20, PHKA2, PHLDB1, PHPT1, PHYHIP, PIF1, PITPNM3, PITX2, PKNOX2, PLA2G7, PLCB1, PLD5, PLEKHB1, PLXDC1, PLXNA4, PLXND1, PNMA1, PODN, POLA1, POPDC3, POU3F2, POU3F3, POU4F1, POU4F3, PPA1, PPFIA3, PPM1N, PPP2R2C, PRAC2, PRAF2, PRAP1, PRCD, PRDM12, PRDM13, PRDM14, PRDM16, PRDM6, PRKAR1B, PRKCG, PRKRIP1, PROB1, PRPH, PRPS1, PRPS2, PRR12, PRR18, PRRX2, PRX, PSMD12, PSMD4, PSTPIP2, PTDSS2, PTGDR, PTGIR, PTH2, PTMA, PTPN5, PUF60, PYGL, RABGAP1L, RALYL, RARG, RASGRF1, RASGRP1, RASSF1, RASSF10, RASSF2, RAX, RCN3, RCSD1, RDH13, REEP1, RFX1, RGL1, RGS10, RGS9BP, RIC3, RIN3, RIPOR3, RNF152, RNF207, ROBO3, RORA, RORC, RPL22, RPLP1, RPS6KA6, RPS7, RRAD, RRBP1, RSPO2, RTBDN, RTN1, RTN4RL1, RUNX3, SALL3, SAMD11, SAP30, SATB1, SATB2, SCD5, SCG3, SCML2, SCRT1, SCRT2, SECTM1, SEMA6D, SEPTIN4, SEPTIN6, SEPTIN9, SEZ6L, SFMBT2, SFXN2, SGSM2, SH2D3A, SH3PXD2A, SHANK1, SHANK3, SHISA7, SHISA9, SHMT2, SIDT2, SIK1, SIM1, SIM2, SIVA1, SIX1, SIX3, SKOR1, SLC12A4, SLC12A7, SLC16A2, SLC16A8, SLC17A7, SLC25A29, SLC30A2, SLC32A1, SLC35F1, SLC38A3, SLC39A4, SLC49A3, SLC5A5, SLC6A2, SLC71A1, SLC8A1, SLC8A3, SLC9A2, SLCO4C1, SLFN11, SLIT2, SMIM17, SMPD3, SNAP91, SNX22, SNX32, SORCS2, SOX1, SOX14, SOX15, SOX7, SP6, SP8, SP9, SPAG6, SPART, SPATA31G1, SPEF1, SPEG, SPICE1, SPIN2B, SPINK2, SPMIP8, SPOCK2, SPOCK3, SPON1, SPRED3, SPRING1, SRCAP, SRPX, SRRM3, SSR4, ST3GAL1, ST8SIA1, ST8SIA4, STAP2, STC2, STEAP1B, STRBP, SUGCT, SUGP2, SV2A, SYCE1L, SYDE1, SYNDIG1, SYT12, SYT2, TADA2A, TAF9B, TAGLN3, TAL1, TBC1D30, TBX1, TBX15, TBX18, TBX2, TBXT, TCF4, TENT5B, TFAP2C, TFB2M, TFR2, THSD7A, TIGD3, TLL1, TLR5, TLX1, TLX2, TLX3, TMC4, TMEFF2, TMEM121, TMEM121B, TMEM145, TMEM187, TMEM240, TMEM26, TMEM74, TMEM88, TNFRSF10D, TNFRSF8, TNIP3, TNNT3, TP73, TRAPPC9, TRH, TRIM6, TRIM9, TRIP11, TRPV3, TSC22D3, TSC22D4, TSHZ3, TSPAN2, TSPAN7, TSR2, TTBK1, TTC34, TUBB2B, TULP2, TUNAR, TUT4, TYW1B, UBA1, UBE2Q2, UCN, UCP1, ULBP1, UNCX, URAD, UTRN, UVSSA, VAMP1, VASH1, VASH2, VAX1, VAX2, VBP1, VENTX, VGF, VGLL2, VGLL4, VIPR2, VLDLR, VPS16, VPS9D1, VSIG2, VSTM2A, VSTM2B, VSX1, VSX2, WDR18, WDR86, WFS1, WHRN, WNK1, WNT11, WNT2B, WNT3, WNT5A, WNT5B, WNT6, WT1, XK, XKR6, XYLT1, ZBED4, ZBTB45, ZCCHC17, ZDHHC22, ZDHHC24, ZEB2, ZFHX3, ZFHX4, ZFP37, ZFP64, ZFP92, ZFPM1, ZIC3, ZIC4, ZNF114, ZNF132, ZNF229, ZNF280C, ZNF311, ZNF318, ZNF423, ZNF444, ZNF454, ZNF518B, ZNF575, ZNF610, ZNF630, ZNF660, ZNF678, ZNF695, ZNF717, ZNF774, ZNF804A, ZNF90, ZNF98
